Source: Rummagene, which extracts columns of genes from supplementary tables. Genes are given as human symbols even where the study used another organism, and not in the table's order.

Genes (379): ABCB7, ABCE1, ACAA1, ACAT1, ACLY, ACOT9, ACOX1, ACSS2, ACTC1, ACTN1, ADK, AHCTF1, AHCY, AHSA1, ALDOA, ALDOC, ALYREF, ANLN, ANXA1, ANXA11, ANXA5, ANXA6, AP1B1, AP2S1, ARCN1, ARHGAP45, ARL6, ARL8B, ARPC2, ARPC3, ARPC4, ASCC3, ATE1, ATP5PD, ATP5PF, ATP5PO, BCL9L, BLMH, BMS1, BOLA2, BPHL, BRD1, BRD8, BRPF3, BZW2, C12orf57, C6orf58, CALR, CAND1, CAP1, CAPZB, CCNT1, CCT6A, CDC23, CDC37, CDC5L, CDK5, CEBPZ, CFDP1, CHD4, CHD7, CLIC1, CLYBL, CMC1, COPA, COPG1, COPS6, COPZ1, COQ5, COTL1, COX17, CPSF3, CPT2, CSN2, CSNK2B, CTDP1, CTR9, DCD, DCK, DCPS, DDX1, DDX17, DDX21, DDX5, DECR1, DIS3, DLD, DMAC2L, DUT, EAF1, EBNA1BP2, ECPAS, EEF1A1, EEF1D, EEF1G, EEF2, EFHD2, EIF3A, EIF3D, EIF3J, EIF3L, EIF3M, ELMO1, ELMO2, ELP2, ENY2, EP300, ERH, ERO1A, ERP29, ERP44, ESPL1, ESYT1, ETFA, ETFB, ETHE1, FABP5, FAS, FBXW2, FDPS, FEN1, FERMT3, FKBP3, FKBP4, FLNA, FTO, GANAB, GAR1, GATD3, GGH, GNAI1, GNL3, GPT, GPX4, GRB2, GRHPR, GSPT2, GSTO1, GTF2I, H2AJ, HADHA, HAT1, HCLS1, HINT1, HMGB1, HMGB2, HMGCL, HMGN5, HNRNPD, HNRNPF, HNRNPM, HNRNPR, HNRNPU, HSPA5, HSPA9, HUWE1, HVCN1, HYOU1, IDH3A, IDI1, ILK, ING3, JADE2, JADE3, JPT1, KAT7, KEAP1, KIF5B, KMT2A, KMT2C, LASP1, LBR, LDHA, LDHB, LIMS2, LMNB1, LMNB2, LSM12, LZIC, MACF1, MAML3, MANF, MATR3, MCM2, MCM3, MCM6, MCM7, MCU, MEAF6, MMS19, MRTO4, MSH4, MSH6, MTA2, MTPN, MYC, MYH14, MYH9, MYO1G, NAA15, NAA30, NAA50, NACA, NAT10, NCBP1, NCOR2, NFS1, NIBAN1, NKAP, NME1, NME2, NOLC1, NONO, NOP16, NPM1, NSUN2, NT5C, NUDT21, NUDT3, NUMA1, NUP88, NUP93, OLA1, OPA1, OTUB1, P4HB, PABPC1, PAK2, PARK7, PARP1, PCLAF, PDCD5, PDCD6, PDIA3, PDIA4, PDIA6, PDPK1, PDS5A, PDS5B, PFDN5, PGAM1, PGK1, PGK2, PGM2, PHF5A, PHGDH, PHPT1, PML, PMM2, PMPCB, PNPT1, PPIA, PPIB, PPIF, PPIH, PPP1CB, PPT1, PRDX1, PRDX3, PREP, PRKDC, PRMT1, PRPF19, PSIP1, PSMD1, PSMD7, PSME1, PTMA, PYGL, RAB35, RAB5C, RAC2, RAD50, RAN, RB1, RBBP4, RBBP7, RBM10, RBM12, RBM15, RBX1, RDH11, RFC4, RMND1, RNPS1, RPL14, RPN1, RRP1, RRP15, RTCB, RTN3, RUNX2, SARNP, SART3, SCP2, SEPTIN6, SEPTIN7, SET, SF3A3, SF3B5, SFPQ, SKP1, SLIRP, SMC3, SMNDC1, SND1, SON, SP100, SPAG1, SPCS2, SPTBN1, SRP14, SRRT, SRSF1, SRSF7, SSRP1, STAT1, STIM1, STIP1, STK24, STMN1, STRAP, SUMO3, SYK, SYMPK, SYNM, TACC3, TBCA, TBL3, TECR, THOC2, THOC7, THOP1, TKT, TLN1, TNPO1, TOP1, TPM3, TPM4, TPP2, TPR, TPT1, TRAP1, TRIM28, TTC27, TUFM, TWF2, TXLNA, TXNRD1, TXNRD2, U2AF2, U2SURP, UBA1, UBE2I, UBE2K, UBE2M, UBE2N, UBN2, UBXN1, UQCC2, UQCRB, UTP23, VAMP8, VAPA, VDAC1, VDAC2, VDAC3, VPS4B, VRK3, WBP11, WDR1, WDR75, XPO1, XPOT, XRCC6, ZFPL1, ZMYM2, ZMYM3, ZW10
Column: srep19926-s3.xls-Sheet1-Unnamed_4
Caption: Supplementary Table S2

Paper: PMC4731804
